Source: Rummagene, which extracts columns of genes from supplementary tables. Genes are given as human symbols even where the study used another organism, and not in the table's order.

Genes (11): PTPRB SETD2 SPTA1 NUTM1 POLQ FOXP1 LRP1B RAD50 SPEN MED12 FAT1
Column: NIHMS906720-supplement-2.xlsx-Table_S2-Unnamed_6
Caption: and TERT promoter with a total sequencing footprint of 2.8 Mb (UCSF500 Cancer Panel; **Supplemental Table 3**)

Paper: PMC5906165
